Paper: PMC9724253 (part 2 of 3)
Gene lists read by software from the paper's tables and supplementary files (Rummagene). Names were converted to human gene symbols, whatever the organism studied; row order is not kept.

Column: 12920_2022_1407_MOESM1_ESM.pdf-82-CCDC110
Caption: The analysis of the GSE2233**1**  Additional file 1: Supplementary results of gene differential analysis and functional enrichment analysis for asthenozoospermia
Genes (21): ATXN3L, CCT2, CFAP251, DNAI2, ECM1, FLYWCH2, GGPS1, IVL, KDELR1, NOXA1, OR1E1, OR7D2, POLD1, PPP1R36, PSG3, RCAN2, RYR3, SHROOM2, SLC22A11, UBE2N, ZZEF1

Column: 12920_2022_1407_MOESM1_ESM.pdf-83-MSRB1
Caption: The analysis of the GSE2233**1**  Additional file 1: Supplementary results of gene differential analysis and functional enrichment analysis for asthenozoospermia
Genes (26): AMZ2, ANKRD35, C14orf119, C2CD4B, C3AR1, CCDC59, CD101, CST4, CYB561D1, DBF4, DDX4, FEV, MAFG, MOSMO, MYRFL, PCDHB12, PPIL3, RAB4B, RSAD1, SACS, SNX15, STAC2, TDG, TMEM171, ZFY, ZNF629

Column: 12920_2022_1407_MOESM1_ESM.pdf-85-PIBF1
Caption: The analysis of the GSE2233**1**  Additional file 1: Supplementary results of gene differential analysis and functional enrichment analysis for asthenozoospermia
Genes (30): ALX1, CAMK1G, CCDC71, CDY2B, CHMP7, DDIT4, DUSP2, ELN, EPS8, FDX2, GAS7, HCN3, HSD3B7, IRAK1, KRABD3, MAGEA8, MLNR, MRPL45, NAV1, NXNL1, PHGR1, PLCD1, PSMB7, RRS1, RSPH9, SCRG1, SPMIP3, TM4SF4, TMEM220, TRO

Column: 12920_2022_1407_MOESM1_ESM.pdf-86-TRDV3
Caption: The analysis of the GSE2233**1**  Additional file 1: Supplementary results of gene differential analysis and functional enrichment analysis for asthenozoospermia
Genes (27): ABO, ACTR10, AQP1, CD276, DDRGK1, GSTA3, GYPA, HEG1, HLCS, IHH, KIF24, LRRC14, MED18, MFSD2B, OR2F1, OTUD3, PGR, PLXNB2, POLE2, PPRC1, SLC25A46, TRAPPC12, TRIP11, TTLL9, ZMYND19, ZNF17, ZNF219

Column: 12920_2022_1407_MOESM1_ESM.pdf-88-LRRC37A4P
Caption: The analysis of the GSE2233**1**  Additional file 1: Supplementary results of gene differential analysis and functional enrichment analysis for asthenozoospermia
Genes (29): ABHD8, ACOT9, C7orf33, CFHR2, COL5A3, CYP11B2, ENC1, ETNPPL, HOXC13, HSD17B7, KLHL35, LANCL3, MZT2B, NAPSA, NDC80, NLGN3, NOP10, NPHS1, ORC2, PAQR3, RHOH, RHOXF1, SCMH1, SLC3A2, SLC7A2, SPTBN2, SSX2IP, UBASH3B, ZNF766

Column: 12920_2022_1407_MOESM1_ESM.pdf-89-AX746710
Caption: The analysis of the GSE2233**1**  Additional file 1: Supplementary results of gene differential analysis and functional enrichment analysis for asthenozoospermia
Genes (25): ABCF3, AGXT2, AOAH, ATP8B2, BRD2, BRDT, CARD18, CCL27, CFAP210, GPRC6A, HAVCR1, IAH1, KHDRBS3, LBR, LYZL6, MIX23, NMI, PDHX, RPL29, RPRM, SH3BGRL2, TOR2A, USP9Y, UTP3, VWA5A

Column: 12920_2022_1407_MOESM1_ESM.pdf-90-IWS1
Caption: The analysis of the GSE2233**1**  Additional file 1: Supplementary results of gene differential analysis and functional enrichment analysis for asthenozoospermia
Genes (22): APCS, C1orf87, CD2AP, DRC7, FRMD7, FUT9, GALR2, KDM1B, LURAP1, MAK, MORN2, MYOCD, NLGN4X, PALB2, RASGEF1B, RBM11, SH2D4A, SLC13A4, SLC25A5, SSUH2, TFAP4, ZFYVE28

Column: 12920_2022_1407_MOESM1_ESM.pdf-91-MLLT1
Caption: The analysis of the GSE2233**1**  Additional file 1: Supplementary results of gene differential analysis and functional enrichment analysis for asthenozoospermia
Genes (29): ADGRG4, BICRA, BTNL2, CCIN, CRTC2, ENPP3, FAM78B, FEZ1, GALNTL5, GATC, GREB1L, GSTT1, IL2RB, JUP, LOXHD1, MYPN, NEDD4, NEU2, NPVF, NUMB, ORC3, PDZK1, PEAK1, RGN, SLC61A1, SLC7A11, SNX14, STARD5, ZNF836

Column: 12920_2022_1407_MOESM1_ESM.pdf-92-CTB-102L5_7
Caption: The analysis of the GSE2233**1**  Additional file 1: Supplementary results of gene differential analysis and functional enrichment analysis for asthenozoospermia
Genes (25): AKTIP, APOA2, BTN3A1, CCDC170, CDH16, CEACAM8, CERCAM, CLDN18, CLHC1, COL15A1, CR1L, DEFB4B, FBXL16, FCER2, FOS, FPGT, GDPD2, HTR3B, IL10RA, NGFR, OTUD6B, SETD6, TACR3, U2AF1L4, ZP1

Column: 12920_2022_1407_MOESM1_ESM.pdf-93-KIAA1614
Caption: The analysis of the GSE2233**1**  Additional file 1: Supplementary results of gene differential analysis and functional enrichment analysis for asthenozoospermia
Genes (22): AQP9, CCDC87, COX7B2, DGKK, DLL1, DNAH8, DUSP21, EPHA6, FOLR1, GUCA2A, MC1R, MCPH1, NPIPB8, NPTX1, RETN, SRBD1, TMEM50A, TTN, VPS26C, VWC2, ZC3H12D, ZSWIM2

Column: 12920_2022_1407_MOESM1_ESM.pdf-94-ASPDH
Caption: The analysis of the GSE2233**1**  Additional file 1: Supplementary results of gene differential analysis and functional enrichment analysis for asthenozoospermia
Genes (23): ADAM8, ANGPTL7, ANKRD29, BTNL8, CLEC4G, CST9, DENND4B, F10, HEATR4, HOXD4, IFNL1, KAZALD1, KCNJ11, LCE3D, MRPL54, MTRES1, NR3C2, NTAQ1, OR7A17, POLM, SH3BGRL, UTP14C, ZPLD1

Column: 12920_2022_1407_MOESM1_ESM.pdf-95-RBSG3
Caption: The analysis of the GSE2233**1**  Additional file 1: Supplementary results of gene differential analysis and functional enrichment analysis for asthenozoospermia
Genes (27): ALDH1L2, ASPN, ATPAF2, CACNA2D3, CCDC3, CDHR1, COL14A1, CTPS2, DCUN1D1, DDX60, DPEP1, MRM1, OR14J1, OS9, OXA1L, PCDH19, PDGFC, PKN2, PLAAT4, PPM1N, RND3, SPMAP1, TET2, TMPRSS5, ZIC4, ZNF350, ZNF608

Column: 12920_2022_1407_MOESM1_ESM.pdf-96-SNHG1
Caption: The analysis of the GSE2233**1**  Additional file 1: Supplementary results of gene differential analysis and functional enrichment analysis for asthenozoospermia
Genes (25): ADGRB1, ANO5, CHKA, CLEC12B, CYP17A1, DEPDC7, FUNDC2, GBX2, GCKR, GET3, GRK1, HMGN5, IL20, MCUB, NEUROD1, PAQR4, RBM42, SPOPL, SRGAP2C, STARD8, SYCE1, TARS2, THUMPD2, WDR49, ZNF43

Column: 12920_2022_1407_MOESM1_ESM.pdf-97-LINC01085
Caption: The analysis of the GSE2233**1**  Additional file 1: Supplementary results of gene differential analysis and functional enrichment analysis for asthenozoospermia
Genes (29): ACOD1, ACOT13, AFAP1L2, AGTRAP, DEPDC1B, DRAM1, DRC4, EFNA4, GZMM, HPDL, HSBP1L1, LEO1, LRP6, NEUROG3, NICN1, NMRK2, PLGRKT, PRKX, RAB39A, RPL23, SLC22A12, SPAG17, SPARCL1, TBX6, TNNC1, UGDH, WASHC5, ZNF461, ZNF660

Column: 12920_2022_1407_MOESM1_ESM.pdf-98-RP4-621B10_8
Caption: The analysis of the GSE2233**1**  Additional file 1: Supplementary results of gene differential analysis and functional enrichment analysis for asthenozoospermia
Genes (24): C2orf92, FLG2, GPR137B, GUCY2F, KIF26A, LHX8, LRRTM1, MAN2A1, MPPE1, MSS51, NFXL1, PCYOX1L, PLA2G7, PSPN, RGL3, RIPOR2, SLC26A11, TMEM169, TMX2, TNFSF15, UBE2T, VILL, XAGE3, YPEL4

Column: 12920_2022_1407_MOESM1_ESM.pdf-99-ALOX15B
Caption: The analysis of the GSE2233**1**  Additional file 1: Supplementary results of gene differential analysis and functional enrichment analysis for asthenozoospermia
Genes (23): ANKRD36, BPHL, CAPN7, CD48, CDH20, GLB1L2, GOLM1, HP, IL3RA, KIAA1586, LRRC56, NDST3, NDUFA12, OBP2B, OSTC, PLCL1, PLCXD3, PSMB10, PSMD6, SEMA4B, SHOC1, SSX3, ZNF283

Column: 12920_2022_1407_MOESM1_ESM.pdf-100-OR8B8
Caption: The analysis of the GSE2233**1**  Additional file 1: Supplementary results of gene differential analysis and functional enrichment analysis for asthenozoospermia
Genes (23): AANAT, CELA1, CGRRF1, CSRNP2, DMRT3, GJD3, GNPAT, GSX2, HNRNPF, IGFBP2, ITGAV, LDHAL6A, LRRIQ1, LSM10, MRPS17, NKAPL, NOTUM, PEX7, PRRG2, SCT, TUBGCP3, WDR11, ZNF852

Column: 12920_2022_1407_MOESM1_ESM.pdf-101-SHANK2-AS3
Caption: The analysis of the GSE2233**1**  Additional file 1: Supplementary results of gene differential analysis and functional enrichment analysis for asthenozoospermia
Genes (27): ABCC1, ALOX5AP, AZGP1, BST1, CKAP2L, ERV3-1, FKBP14, FLT3, GMPR2, HBD, HYKK, INTU, LAG3, LUZP4, MAGEA4, MOGAT1, OXSM, PNMA6A, RASL10A, RPL6, SNTN, TRIM51, TRIM59, UGT2B28, USP44, WASHC3, ZNF195

Column: 12920_2022_1407_MOESM1_ESM.pdf-102-NHP2P2
Caption: The analysis of the GSE2233**1**  Additional file 1: Supplementary results of gene differential analysis and functional enrichment analysis for asthenozoospermia
Genes (24): ABTB2, ANAPC2, B4GALNT2, CDK20, DYM, KIF18B, KRT77, LGALS14, LY6E, MNDA, MYRIP, PANK4, PWWP3B, QRICH2, S100A6, SLC41A2, SLITRK4, SMYD4, SNAPIN, TH, TLR7, ZBED2, ZCCHC13, ZNF595

Column: 12920_2022_1407_MOESM1_ESM.pdf-104-RP11-748H22_1
Caption: The analysis of the GSE2233**1**  Additional file 1: Supplementary results of gene differential analysis and functional enrichment analysis for asthenozoospermia
Genes (22): ALLC, BOLA1, CD7, CFAP107, CNGA1, CPN1, CYP2C18, ERCC6L, FXYD4, GLP2R, GNG13, LRRK1, MBLAC2, PGK2, SAMD8, SGMS1, SLC43A2, STX5, SYNC, TEP1, THAP1, VPREB3

Column: 12920_2022_1407_MOESM1_ESM.pdf-106-LOC100996634
Caption: The analysis of the GSE2233**1**  Additional file 1: Supplementary results of gene differential analysis and functional enrichment analysis for asthenozoospermia
Genes (34): ALPI, COG7, CPOX, CYB5D2, DAG1, DEXI, ERC2, ESYT1, FAS, FCGR2B, FPR1, GABBR1, GALNT7, GDPGP1, GNA13, KCTD11, MAGEA11, MCM2, PSMC3, RFX7, RIC8A, RPP38, SCRIB, SIX6, SKA1, SLC39A11, STEAP1, TCERG1L, TLR2, TMEM121B, TSLIG3C, UFD1, ZNF354C, ZNF564

Column: 12920_2022_1407_MOESM1_ESM.pdf-107-REEP1
Caption: The analysis of the GSE2233**1**  Additional file 1: Supplementary results of gene differential analysis and functional enrichment analysis for asthenozoospermia
Genes (23): ATP8B4, AVP, CCR6, CTXN3, EN1, FCAMR, GABRR1, GIMAP2, H1-3, HOMEZ, JAK2, KRTAP19-1, LIN28B, LYZL1, MAGEC1, MIGA1, NDUFAF1, NECAB1, PCDHB15, PSD2, RNF139, TMEM74B, VBP1

Column: 12920_2022_1407_MOESM1_ESM.pdf-109-RP11-663N22_1
Caption: The analysis of the GSE2233**1**  Additional file 1: Supplementary results of gene differential analysis and functional enrichment analysis for asthenozoospermia
Genes (23): BTN1A1, C15orf40, C1QTNF4, CCDC138, CDNF, CSTL1, HPCA, KRTAP9-9, LIAS, LOC100653049, LYSMD4, MYLK2, NCAPG2, NRBP1, PNMA8A, PRR18, PRR7, PSMA7, SLC22A15, SLC2A4, SLC44A3, VOPP1, ZBTB16

Column: 12920_2022_1407_MOESM1_ESM.pdf-110-CD1C
Caption: The analysis of the GSE2233**1**  Additional file 1: Supplementary results of gene differential analysis and functional enrichment analysis for asthenozoospermia
Genes (24): ABCB9, AMPD1, ANKRD7, ATP7B, CHN1, CTNNAL1, EXOC3, FAM13C, FHOD1, FNDC11, FOXO4, GAL3ST2, HAPLN2, HDX, IL22RA2, INHA, NME8, OR8B2, SERPINA6, SV2A, TFDP3, THAP10, TMEM101, VKORC1

Column: 12920_2022_1407_MOESM1_ESM.pdf-113-TNFSF4
Caption: The analysis of the GSE2233**1**  Additional file 1: Supplementary results of gene differential analysis and functional enrichment analysis for asthenozoospermia
Genes (21): AASDH, CXCL6, DUOX2, DYNC1LI1, INHBE, IRS4, KLHL3, LARGE2, LHCGR, LRRTM2, LXN, NMBR, NTSR1, OVGP1, PRIMA1, PSRC1, RPL26L1, SLC38A11, TIGD3, ZNF266, ZNF432

Column: 12920_2022_1407_MOESM1_ESM.pdf-115-LOC102723845
Caption: The analysis of the GSE2233**1**  Additional file 1: Supplementary results of gene differential analysis and functional enrichment analysis for asthenozoospermia
Genes (24): ACOT12, BBS5, CA14, CAPSL, CD69, CDC45, CPLX1, CRNN, CTDP1, DAPK3, DSG1, FAM47E, GPR87, ITGAD, KLHL23, LAMB3, LOC400499, LRRC63, NEUROG2, PLS1, PRAMEF10, SLC7A13, ZIC2, ZSCAN16

Column: 12920_2022_1407_MOESM1_ESM.pdf-116-LOC285902
Caption: The analysis of the GSE2233**1**  Additional file 1: Supplementary results of gene differential analysis and functional enrichment analysis for asthenozoospermia
Genes (28): AVEN, CXCL11, DEFB104B, DLK1, DYRK4, EZH2, H2BC14, IL10RB, ILF2, LY6H, MED10, NUP42, OR7C2, ORAI3, PFN1, PIGU, PSMA8, RERGL, RTN4IP1, STK17B, TATDN1, TBCE, TCF24, TMEM184C, TYRP1, USP39, ZBTB34, ZNF273

Column: 12920_2022_1407_MOESM1_ESM.pdf-118-OR1A2
Caption: The analysis of the GSE2233**1**  Additional file 1: Supplementary results of gene differential analysis and functional enrichment analysis for asthenozoospermia
Genes (21): ACSM2B, APELA, ASB12, CCPG1, DEFB108B, DLGAP5, GPR37, KIF11, KRTAP4-3, MMP20, PHGDH, PLSCR4, POPDC3, PRDM13, RAG2, SI, SLC25A22, SPTBN5, TENT5D, ZBTB6, ZNF383

Column: 12920_2022_1407_MOESM1_ESM.pdf-120-SMPX
Caption: The analysis of the GSE2233**1**  Additional file 1: Supplementary results of gene differential analysis and functional enrichment analysis for asthenozoospermia
Genes (23): CLRN3, CLTRN, COQ10A, DNTTIP2, ERMN, FAM163A, FAP, HPSE2, IDO2, INTS2, IQCF2, MGRN1, MNS1, MS4A12, MSC, NPIPB8, PDZD9, PTX3, RLN2, STT3B, SYNM, TMEM8B, ZNF644

Column: 12920_2022_1407_MOESM1_ESM.pdf-121-LOC285768
Caption: The analysis of the GSE2233**1**  Additional file 1: Supplementary results of gene differential analysis and functional enrichment analysis for asthenozoospermia
Genes (26): APOBEC3B, ASZ1, BORA, BTBD8, C1orf50, CD27, CFAP299, COMP, CRYAB, DCAF4L1, DMRTC2, HAUS1, KCTD9, LGSN, MATCAP2, PEX12, PLK2, RBM34, RNF149, SERINC5, SGCZ, SH3GL2, SNX10, WFDC11, ZNF165, ZSCAN31

Column: 12920_2022_1407_MOESM1_ESM.pdf-123-A2ML1
Caption: The analysis of the GSE2233**1**  Additional file 1: Supplementary results of gene differential analysis and functional enrichment analysis for asthenozoospermia
Genes (21): AAGAB, AAR2, ABAT, ABCA12, ABCB1, ABCB9, ABCC11, ABCF1, ABHD2, ABHD5, ABI2, ABLIM1, ABLIM2, ABT1, ACACA, ACADVL, ACAT2, ACBD5, ACE, ACER1, ACER2

Column: 12920_2022_1407_MOESM1_ESM.pdf-124-ACKR1
Caption: The analysis of the GSE2233**1**  Additional file 1: Supplementary results of gene differential analysis and functional enrichment analysis for asthenozoospermia
Genes (36): ACMSD, ACOX1, ACP4, ACSBG2, ACSL1, ACSL6, ACTR3B, ACTR5, ACVR1B, ADAM10, ADAM23, ADAM29, ADAM8, ADARB1, ADCY5, ADD1, ADGRB3, ADGRG1, ADGRL2, ADIG, ADIPOQ, ADIPOR1, ADIPOR2, ADM5, ADNP, ADORA3, ADPRH, ADRA1A, ADRM1, ADTRP, AFAP1, AFF4, AFTPH, AGAP1, AGAP4, TLE5

Column: 12920_2022_1407_MOESM1_ESM.pdf-125-AGBL3
Caption: The analysis of the GSE2233**1**  Additional file 1: Supplementary results of gene differential analysis and functional enrichment analysis for asthenozoospermia
Genes (33): AGFG1, AGO3, AGO4, AGTPBP1, AHCTF1, AHCYL1, AHI1, AIDA, AK9, AKAP10, AKAP3, AKAP4, AKIP1, AKIRIN1, AKNA, AKR1B10, AKR1E2, AKT1, AKT3, AKTIP, ALDOA, ALG3, ALG9, AMACR, AMD1, AMELX, AMT, AMY2B, AMZ2, ANAPC1, ANAPC11, ANGEL2, NIF3L1

Column: 12920_2022_1407_MOESM1_ESM.pdf-126-ANGPT2
Caption: The analysis of the GSE2233**1**  Additional file 1: Supplementary results of gene differential analysis and functional enrichment analysis for asthenozoospermia
Genes (28): ANK3, ANKEF1, ANKHD1, ANKLE2, ANKRD1, ANKRD2, ANKRD6, ANKS1B, ANO2, ANO6, ANP32E, ANTXR1, ANXA2, ANXA2R, AOC3, AP1B1, AP1M1, AP2B1, AP2M1, AP3D1, AP3M1, AP3S1, AP4B1, APAF1, APBB1, APBB2, PPP1R16B, RIPK4

Column: 12920_2022_1407_MOESM1_ESM.pdf-128-ARL4A
Caption: The analysis of the GSE2233**1**  Additional file 1: Supplementary results of gene differential analysis and functional enrichment analysis for asthenozoospermia
Genes (41): ARL6IP4, ARL8A, ARMC1, ARMC3, ARMC5, ARMC8, ARNT, ARRDC1, ARSA, ARSB, ARSG, ASAP1, ASB13, ASB2, ASCC1, ASCC2, ASCC3, ASS1, ASTN2, ASXL1, ASXL2, ATAD2, ATAD2B, ATAD5, ATAT1, ATF7IP, ATG13, ATG7, ATMIN, ATP11C, ATP13A3, ATP1A1, ATP1A3, ATP2A1, ATP2B2, ATP2C1, ATP5F1A, ATP5F1D, ATP5MC3, BMAL2, ODAD2

Column: 12920_2022_1407_MOESM1_ESM.pdf-129-ATP6AP1
Caption: The analysis of the GSE2233**1**  Additional file 1: Supplementary results of gene differential analysis and functional enrichment analysis for asthenozoospermia
Genes (30): ATP6V0E1, ATP6V1E1, ATP6V1H, ATP8A2, ATP9A, ATRAID, ATXN2, ATXN2L, AUNIP, AVEN, AXDND1, AZIN1, AZIN2, B4GALT3, B9D1, BAALC, BACE1, BAD, BAG6, BAIAP2, BANP, BAZ2A, BAZ2B, BBC3, BBS12, BBS7, BCAN, BCKDK, BCL11A, BCL2L1

Column: 12920_2022_1407_MOESM1_ESM.pdf-130-BCL2L13
Caption: The analysis of the GSE2233**1**  Additional file 1: Supplementary results of gene differential analysis and functional enrichment analysis for asthenozoospermia
Genes (40): BABAM2, BCL2L14, BCL2L2, BCLAF1, BCR, BDH1, BDH2, BDNF, BDP1, BEND2, BEND7, BEST1, BEST3, BICD2, BLCAP, BMP1, BMS1, BNC1, BNIPL, BOLA1, BOLL, BPIFA1, BPIFA3, BPTF, BRCA1, BRD2, BRD9, BRDT, BRF1, BRINP3, BRK1, BRSK2, BRWD1, BSDC1, BST1, BTBD7, BTBD9, BTN3A1, BTN3A3, BTRC

Column: 12920_2022_1407_MOESM1_ESM.pdf-131-BUB1B-P
Caption: The analysis of the GSE2233**1**  Additional file 1: Supplementary results of gene differential analysis and functional enrichment analysis for asthenozoospermia
Genes (22): AK6, C16orf78, C17orf78, C19orf38, C1QTNF1, C1QTNF3, C1orf159, C20orf203, C21orf58, C22orf23, C22orf31, C2CD5, C2orf69, CATSPERE, CFAP141, CFAP97D1, CHCT1, JHY, REDIC1, SPATA31H1, TEDC1, ZC3H11D

Column: 12920_2022_1407_MOESM1_ESM.pdf-132-C3
Caption: The analysis of the GSE2233**1**  Additional file 1: Supplementary results of gene differential analysis and functional enrichment analysis for asthenozoospermia
Genes (24): ARMH2, C6orf136, C6orf163, C6orf89, C9orf153, C9orf43, CA12, CABIN1, CABS1, CABYR, CACFD1, CADM1, CADM3, CADPS2, CAGE1, CALM2, CYREN, FAM194C, FUT1, MPIG6B, RIMOC1, SPATA31G1, STMP1, TSBP1

Column: 12920_2022_1407_MOESM1_ESM.pdf-133-CAMK2N
Caption: The analysis of the GSE2233**1**  Additional file 1: Supplementary results of gene differential analysis and functional enrichment analysis for asthenozoospermia
Genes (28): CAMTA2, CANX, CAP1, CAPRIN1, CAPZA3, CARF, CARMIL1, CASC3, CASP2, CAST, CATSPER1, CBR4, CBX5, CCDC110, CCDC127, CCDC134, CCDC138, CCDC14, CCDC158, CCDC169, CCDC170, CCDC171, CCDC191, CCDC25, CFAP119, LRTM3, ODAD3, TEKTL1

Column: 12920_2022_1407_MOESM1_ESM.pdf-134-CCDC36
Caption: The analysis of the GSE2233**1**  Additional file 1: Supplementary results of gene differential analysis and functional enrichment analysis for asthenozoospermia
Genes (37): CCDC40, CCDC51, CCDC62, CCDC66, CCDC7, CCDC71L, CCDC77, CCDC82, CCDC88B, CCDC93, CCHCR1, CCL18, CCL5, CCNA1, CCNB1, CCNB3, CCP110, CCPG1, CCSER1, CCSER2, CCT3, CCT6A, CCT7, CCT8L2, CCZ1, CD101, CD109, CD180, CD22, CD24, CD4, CD46, CD52, CD59, CD81, CDC123, CDC14B

Column: 12920_2022_1407_MOESM1_ESM.pdf-135-CDC20B
Caption: The analysis of the GSE2233**1**  Additional file 1: Supplementary results of gene differential analysis and functional enrichment analysis for asthenozoospermia
Genes (36): ADA2, CDC25A, CDH11, CDH26, CDH7, CDHR3, CDHR4, CDHR5, CDIP1, CDIPT, CDK11A, CDK11B, CDK14, CDK17, CDK18, CDK20, CDKAL1, CDKL3, CDKN2A, CDKN3, CDON, CDR2, CDV3, CELF2, CELF6, CENPC, CENPN, CENPU, CEP112, CEP128, CEP152, CEP192, CEP57L1, CEP70, CEP72, CEP76

Column: 12920_2022_1407_MOESM1_ESM.pdf-136-CEP85
Caption: The analysis of the GSE2233**1**  Additional file 1: Supplementary results of gene differential analysis and functional enrichment analysis for asthenozoospermia
Genes (38): CEP95, CERS1, CERS6, CES1, CES2, CETN1, CFAP20, CFAP97, CFLAR, CHD1, CHEK1, CHFR, CHID1, CHL1, CHN1, CHPF, CHRDL2, CHRM1, CHRM2, CHRNA1, CHRND, CHRNE, CHST15, CHSY1, CHUK, CIAPIN1, CIRBP, CIT, CIZ1, CKAP5, CLASP1, CLASRP, CLCN2, CLCN3, CLCNKA, CLCNKB, CLDN10, CLDN12

Column: 12920_2022_1407_MOESM1_ESM.pdf-137-CLDN5
Caption: The analysis of the GSE2233**1**  Additional file 1: Supplementary results of gene differential analysis and functional enrichment analysis for asthenozoospermia
Genes (40): CLEC18B, CLEC2D, CLIP4, CLK2, CLK4, CLOCK, CLPB, CLPX, CLTA, CLTCL1, CMPK2, CMSS1, CMTM2, CMTM7, CMTR2, CNBD2, CNGA2, CNNM2, CNOT1, CNOT10, CNOT4, CNOT6, CNOT8, CNR1, CNTFR, CNTN1, CNTROB, COBL, COCH, COL1A2, COL21A1, COL4A3, COL4A4, COL6A2, COL6A3, COLEC11, COLQ, HP, IFT38, POU2AF3

Column: 12920_2022_1407_MOESM1_ESM.pdf-138-COMMD
Caption: The analysis of the GSE2233**1**  Additional file 1: Supplementary results of gene differential analysis and functional enrichment analysis for asthenozoospermia
Genes (37): COMT, COPA, COPRS, COPS3, COPS5, COPS7A, COPS7B, COPZ1, CORIN, CORO2B, CORO7, COX6B2, CPA5, CPEB1, CPEB2, CPLX2, CPLX3, CPNE1, CPNE9, CPS1, CPSF6, CPSF7, CPT1C, CRAT, CRBN, CREB1, CRELD2, CREM, CRIP2, CRISP1, CRISP2, CRLS1, CRTC3, CRYBG3, CSDE1, CSE1L, CSF1

Column: 12920_2022_1407_MOESM1_ESM.pdf-139-CSMD3
Caption: The analysis of the GSE2233**1**  Additional file 1: Supplementary results of gene differential analysis and functional enrichment analysis for asthenozoospermia
Genes (27): CSPP1, CSRP1, CST8, CTAGE1, CTAGE6, CTBP1, CTBP2, CTNNA1, CTNNA2, CTNNB1, CTNND1, CTNND2, CTSB, CTSF, CTSS, CTTN, CTTNBP2, CUL2, CUL9, CUX1, CWF19L1, CXCL16, CXCR4, CXXC5, CXorf66, CYB561, CYB5R2

Column: 12920_2022_1407_MOESM1_ESM.pdf-140-cyb5r3
Caption: The analysis of the GSE2233**1**  Additional file 1: Supplementary results of gene differential analysis and functional enrichment analysis for asthenozoospermia
Genes (31): CYB5R4, CYP4F8, DAAM1, DAB2, DACT1, DAG1, DALRD3, DAP3, DAXX, DCAF1, DCAF16, DCAF4L2, DCDC1, DCDC2, DCP1A, DCTN1, DCTN2, DCTN6, DDAH2, DDI2, DDTL, DDX11, DDX19B, DDX21, DDX39B, DDX3Y, DDX4, DDX42, DDX46, DDX50, ZFTRAF1

Column: 12920_2022_1407_MOESM1_ESM.pdf-141-DENND5
Caption: The analysis of the GSE2233**1**  Additional file 1: Supplementary results of gene differential analysis and functional enrichment analysis for asthenozoospermia
Genes (40): DEPDC5, DEPDC7, DERL2, DERL3, DEUP1, DFFB, DGAT2, DGCR6L, DGCR8, DGKH, DGKI, DHDDS, DHFR, DHFR2, DHPS, DHRS4, DHX29, DHX36, DHX8, DHX9, DIAPH2, DICER1, DIO2, DIP2A, DIP2B, DIRAS3, DIS3L, DIS3L2, DIXDC1, DKKL1, DLG1, DLK1, DLL4, DMBT1, DMC1, DMKN, DMTF1, DMTN, DNAAF2, DNAAF3

Column: 12920_2022_1407_MOESM1_ESM.pdf-142-DNAH6
Caption: The analysis of the GSE2233**1**  Additional file 1: Supplementary results of gene differential analysis and functional enrichment analysis for asthenozoospermia
Genes (35): DNAH8, DNAI1, DNAJA1, DNAJA3, DNAJB12, DNAJB2, DNAJC22, DNAJC4, DNAJC5, DNAJC6, DNAJC7, DNASE1, DNM2, DNM3, DNMT1, DOCK1, DOK7, DONSON, DPF3, DPH3, DPM1, DPP3, DPP6, DPP8, DPYD, DRC7, DROSHA, DTNA, DTWD1, DUSP15, DUSP21, DVL1, DYNLT1, DYRK1A, DZANK1

Column: 12920_2022_1407_MOESM1_ESM.pdf-143-DZIP1
Caption: The analysis of the GSE2233**1**  Additional file 1: Supplementary results of gene differential analysis and functional enrichment analysis for asthenozoospermia
Genes (39): CLXN, E4F1, EBF1, ECSIT, EDC4, EDEM3, EDNRA, EDNRB, EEF1D, EEFSEC, EFCAB11, EFCAB5, EFCAB6, EFHD1, EFTUD2, EGLN2, EGR3, EHBP1, EHD1, EHMT2, EIF1, EIF2B4, EIF3CL, EIF3G, EIF3J, EIF3L, EIF3M, EIF4A1, EIF4E2, EIF4G1, EIF4G2, EIF4G3, EIF5AL1, EIF5B, ELAVL2, ELAVL4, ELF1, ELF2, ELK1

Column: 12920_2022_1407_MOESM1_ESM.pdf-144-ELK4
Caption: The analysis of the GSE2233**1**  Additional file 1: Supplementary results of gene differential analysis and functional enrichment analysis for asthenozoospermia
Genes (39): ELMOD1, ELOF1, ELOVL5, ELP2, ELP5, EMC10, EMC6, EMC8, EML2, EML3, EML5, EMSY, ENAH, ENAM, ENC1, ENGASE, ENKUR, ENOSF1, ENTHD1, EOGT, EPB41, EPB41L2, EPB41L5, EPOR, EQTN, ERCC6, ERCC6L2, ERG, ERGIC1, ERGIC2, ERI3, ERICH3, ERLEC1, ERLIN1, ERRFI1, ERVW-1, ESAM, ESR2, ESRRA

Column: 12920_2022_1407_MOESM1_ESM.pdf-145-ETFDH
Caption: The analysis of the GSE2233**1**  Additional file 1: Supplementary results of gene differential analysis and functional enrichment analysis for asthenozoospermia
Genes (36): ATOSB, EEIG1, ENTREP3, ETNK1, ETNK2, ETV1, ETV4, EVA1C, EVL, EVX1, EXOC6, EXOSC10, EXPH5, EYA1, EZH2, F11R, F2R, FAAP20, FABP3, FAHD1, FAM107A, FAM117B, FAM135A, FAM13A, FAM169A, FAM20A, FAM20B, FAM217A, FAM217B, INKA2, MIMS1, MINDY4, NALF2, PHETA1, PSME3IP1, TAFA1

Column: 12920_2022_1407_MOESM1_ESM.pdf-146-FAM219A
Caption: The analysis of the GSE2233**1**  Additional file 1: Supplementary results of gene differential analysis and functional enrichment analysis for asthenozoospermia
Genes (40): CIBAR1, FAM222B, FAM234A, FAM47C, FAM53A, FAM76A, FAM89B, FANCC, FANCD2, FANCL, FARP1, FASLG, FAXDC2, FBLIM1, FBXL13, FBXL20, FBXL5, FBXO17, FBXO22, FBXO28, FBXO3, FBXO9, FBXW10, FBXW11, FBXW8, FCAR, FCGR2A, FDFT1, FERMT2, FES, GARIN1A, GARIN1B, LRATD2, MID1, RIPOR1, RIPOR2, RIPOR3, RUMY1, SINHCAF, TENT5A

Column: 12920_2022_1407_MOESM1_ESM.pdf-147-FFAR3
Caption: The analysis of the GSE2233**1**  Additional file 1: Supplementary results of gene differential analysis and functional enrichment analysis for asthenozoospermia
Genes (41): CEP43, FGF11, FGF14, FGF17, FGF7, FGFR1, FGFR3, FGGY, FHOD3, FIBP, FIP1L1, FKBP1A, FKBP3, FKBP7, FLCN, FLT3, FMNL3, FMO5, FNDC3A, FNDC3B, FNDC5, FNIP1, FNIP2, FNTA, FOCAD, FOSB, FOXJ3, FOXK2, FOXM1, FOXN3, FOXN4, FOXO3, FOXP1, FPR2, FRAS1, FRG2C, FRMD3, FRMD4A, FRMD8, FRMPD2, FRYL

Column: 12920_2022_1407_MOESM1_ESM.pdf-148-FSD2
Caption: The analysis of the GSE2233**1**  Additional file 1: Supplementary results of gene differential analysis and functional enrichment analysis for asthenozoospermia
Genes (36): FSIP2, FUT7, FUT8, FXR1, FYB1, FYTTD1, FZD4, FZD6, FZR1, G3BP1, GABBR1, GABRB3, GALNT5, GAN, GANAB, GANC, GAPDH, GAPVD1, GART, GAS2, GAS2L3, GAS7, GATA2, GATA4, GBA1, GBF1, GBP5, GBX2, GCAT, GCC1, GCK, GCN1, GCNT1, NIPSNAP2, OCA2, POFUT4

Column: 12920_2022_1407_MOESM1_ESM.pdf-149-GCNT7
Caption: The analysis of the GSE2233**1**  Additional file 1: Supplementary results of gene differential analysis and functional enrichment analysis for asthenozoospermia
Genes (39): GDAP2, GDI1, GDPD1, GDPD3, GEN1, GFPT1, GFRA2, GGA1, GGA3, GID8, GINM1, GINS3, GIT2, GJA10, GK5, GKAP1, GLB1, GLE1, GLG1, GLIPR1, GLO1, GLRX3, GLT8D1, GLYCTK, GMPR2, GNA12, GNAI2, GNAS, GNB1, GNE, GNG3, GNG5, GNL2, GNL3L, GOLGA3, GOLGB1, GOSR2, GOT2, GP1BA

Column: 12920_2022_1407_MOESM1_ESM.pdf-150-GP6
Caption: The analysis of the GSE2233**1**  Additional file 1: Supplementary results of gene differential analysis and functional enrichment analysis for asthenozoospermia
Genes (39): GPANK1, GPATCH4, GPBP1, GPBP1L1, GPHRB, GPR108, GPR137, GPR151, GPR161, GPR162, GPR173, GPR18, GPR22, GPR55, GPR68, GPR85, GPRC5B, GPS2, GPX2, GRAP2, GRB10, GRB2, GREM1, GRHPR, GRIA4, GRIN1, GRK4, GRK6, GRK7, GRM1, GRM4, GRM7, GSAP, GSDMB, GSG1, GSK3B, GSTK1, GSTM5, GSTO1

Column: 12920_2022_1407_MOESM1_ESM.pdf-151-GSTO2
Caption: The analysis of the GSE2233**1**  Additional file 1: Supplementary results of gene differential analysis and functional enrichment analysis for asthenozoospermia
Genes (31): GSTZ1, GTF2F2, GTF2H4, GTF2I, GTSF1L, GUK1, GUSB, GZF1, H3-3B, H3-4, H6PD, HABP2, HADHB, HAGH, HARS1, HAUS3, HDAC11, HDAC5, HDGF, HDLBP, HECW1, HECW2, HELZ, HEMGN, HEXA, HEXIM2, HGSNAT, HIC1, HINT1, HIPK3, HIVEP2

Column: 12920_2022_1407_MOESM1_ESM.pdf-152-HIVEP3
Caption: The analysis of the GSE2233**1**  Additional file 1: Supplementary results of gene differential analysis and functional enrichment analysis for asthenozoospermia
Genes (28): CYRIB, HJURP, HK1, HMGB3, HMGCL, HMGCR, HMGN2, HMGXB4, HMMR, HMOX2, HNF1B, HNF4A, HNRNPC, HNRNPD, HNRNPF, HNRNPL, HNRNPU, HOXA1, HOXC4, HOXC6, HOXD9, HPD, HPS1, HPS4, HRAS, HS2ST1, HSD17B4, ZNF875

Column: 12920_2022_1407_MOESM1_ESM.pdf-153-HSP90AB
Caption: The analysis of the GSE2233**1**  Additional file 1: Supplementary results of gene differential analysis and functional enrichment analysis for asthenozoospermia
Genes (39): HSPA5, HSPA8, HSPD1, HTR2A, HYAL1, HYDIN, ICA1, ICA1L, ICOSLG, ID1, ID3, IFNL4, IFT122, IFT20, IFT46, IFT52, IGDCC4, IGF1R, IGF2BP1, IGF2BP2, IGFBP2, IGFL2, IGSF1, IGSF10, IK, IKZF3, IL16, IL17RC, IL19, IL1A, IL4I1, IL4R, IL6R, ILDR2, ILF2, ILK, ILKAP, IMPDH1, IMPG1

Column: 12920_2022_1407_MOESM1_ESM.pdf-154-ING1
Caption: The analysis of the GSE2233**1**  Additional file 1: Supplementary results of gene differential analysis and functional enrichment analysis for asthenozoospermia
Genes (38): CRPPA, DRC11, INHA, INHBC, INO80C, INO80E, INPP1, INPP4B, INPP5B, INPP5F, INPP5K, INSIG1, INSM1, INTS12, INTS4, INTS6, INTS9, IP6K2, IPO8, IPPK, IQCF3, IQCH, IQCK, IQGAP2, IRF9, ISCU, ISG20, ISY1, ITCH, ITGAV, ITGAX, ITGB1BP2, ITSN1, JADE1, JAK2, JARID2, JKAMP, JMJD4

Column: 12920_2022_1407_MOESM1_ESM.pdf-155-josd2
Caption: The analysis of the GSE2233**1**  Additional file 1: Supplementary results of gene differential analysis and functional enrichment analysis for asthenozoospermia
Genes (35): JRKL, JUP, KANK1, KANSL1, KANSL2, KARS1, KAT2A, KAT6B, KAZN, KCNA10, KCNAB2, KCNC1, KCNC4, KCND3, KCNH5, KCNH6, KCNIP4, KCNJ6, KCNMA1, KCNMB2, KCNMB3, KCNQ3, KCNS1, KCNS2, KCNT2, KCNV1, KCTD14, KCTD17, KCTD19, KCTD3, KDELR2, KDM2B, KDM3A, KDM4C, KDM7A

Column: 12920_2022_1407_MOESM1_ESM.pdf-157-KLHDC4
Caption: The analysis of the GSE2233**1**  Additional file 1: Supplementary results of gene differential analysis and functional enrichment analysis for asthenozoospermia
Genes (34): AFG1L, FUT1, KLHL12, KLHL2, KLHL20, KLHL3, KLHL41, KLHL42, KLHL5, KLHL8, KLK11, KLK7, KNTC1, KRT18, KRT38, KRT6B, KRT74, KRT85, KRTDAP, KTN1, KXD1, L1TD1, L3MBTL1, LAMA2, LAMA4, LAMC1, LANCL1, LATS1, LCMT1, LCN2, LCP2, LDAH, LDB1, LDB3

Column: 12920_2022_1407_MOESM1_ESM.pdf-158-LEPROT
Caption: The analysis of the GSE2233**1**  Additional file 1: Supplementary results of gene differential analysis and functional enrichment analysis for asthenozoospermia
Genes (28): CYRIB, IRAG2, LHFPL6, LHX6, LIAS, LIG4, LILRA2, LILRA4, LIMCH1, LIN52, LINGO1, LITAF, LMAN2L, LMBR1L, LMNTD1, LMO1, LMO7, LMX1A, LNPK, LOXL3, LPAR1, LPAR3, LPAR5, LPCAT3, LPIN1, LPXN, LRP12, LRP2BP
